Paper: PMC4750614
Gene lists read by software from the paper's tables and supplementary files (Rummagene). Names were converted to human gene symbols, whatever the organism studied; row order is not kept.

Column: main.nxml--Gene_Dx_Microarray_2011
Caption: determined by Mercury 1.0 (Baylor) [8]. All reported mutations and variants are listed in **Table 1**  Results of WES clinical testing (Baylor, Molecular Diagnostics Laboratory) in the initial probandENSG00000134571ENSG0000055118HGNC:7477ENSG00000155657ENSG00000133103ENSG00000179855ENSG00000112282ENSG00000196569ENSG00000125351
Genes (55): MYO7A PRPS1 MYH14 PCDH15 ILDR1 MYO6 ESPN RDX USH2A SLC26A4 TJP2 GRHL2 PJVK CLRN1 POU4F3 PTPRQ CRYM OTOA WFS1 TPRN COL11A2 WHRN LRTOMT DSPP EYA4 TMIE SLC17A3 MYO3A POU3F4 USH1G SLC26A5 MYH9 GIPC3 TRIOBP TMPRSS3 MYO15A TECTA TMC1 DIAPH1 COCH GJB3 MYO1A LHFPL5 CLDN14 STRC GRXCR1 KCNQ4 GPSM2 CDH23 OTOF CCDC50 MARVELD2 USH1C LOXHD1 HGF

Column: main.nxml--Gene
Genes (9): MYPN TTN KCNH2 UPF3B MYBPC3 GIPC3 LAMA2 COG6 MED23

Column: main.nxml--Genbank_accession_numbers
Genes (7): TTN COG6 LAMA2 MYBPC3 MED23 GIPC3 UPF3B
